Paper: PMC8176224
Gene lists read by software from the paper's tables and supplementary files (Rummagene). Names were converted to human gene symbols, whatever the organism studied; row order is not kept.

Column: Data_Sheet_4.XLSX-Table_S4-5-Unnamed_1
Caption: A total of 1,937 miRNAs were identified in the nine small RNA libraries (**Supplementary Table 4-1**)  Overview of miRNAs found for the different groups (Supplementary Table 4-1); the differentially expressed miRNAs in the LAC-vs-LWQY (Supplementary Table 4-2) and LAC-vs-HAC (Supplementary Table 4-3) comparisons. Detailed target information for the co-differentially expressed miRNAs (Supplementary Table 4-4), and detailed information on the 125 identified co-DETs, which were also the targets of the co-DEMs (Supplementary Table 4-5), and their GO analysis results (Supplementary Table 4-6)  Click here for additional data file
Genes (113): RBM39, RBBP5, ARID1A, PRKAG3, NIF3L1, ZNF777, PHF20, MYO1F, RPS6KA1, TBC1D8, WDFY4, KALRN, CDC25B, DLG5, PAICS, GIMAP4, MEN1, NFATC1, MYO9A, TANGO2, CTC1, KIT, DEPDC5, ZNF683, GAB2, NAB2, MYORG, FBLN5, NAA50, PTPN14, CPTP, SYNJ2, THEMIS2, PLCE1, AFF4, ELF4, IP6K2, ADCY6, IRAK1, KANSL3, MYCBP2, TBCEL, SEMA4D, IGDCC4, HELZ, ATXN7L3, POMK, TET2, AKAP9, USF3, NCOA2, USP20, DIAPH1, PAPOLA, NFATC2, CABIN1, CTTNBP2NL, PTP4A3, ATP7A, GUCY1A1, PAN2, OTUD3, MARK3, CAMSAP1, PTPRF, CNOT6L, RIOK1, TRIM2, NFIA, EGFL7, SEC16A, MTHFR, MDM2, NFIC, NCK2, F2R, LRSAM1, DNMBP, CYP1A1, SAP130, CDON, KIAA0232, MAZ, RELN, KIAA0319L, PHKA1, MAPKAPK3, LYST, STK38L, PEX5, B3GNT3, STARD8, CACNA2D1, ZMYM3, ADAMTSL3, ATXN2, ZNF248, RIF1, KIFC3, PLEKHH1, PIK3R5, PRPF3, AOPEP, MBNL1, ACSL4, SYT7, EEF1A2, CHSY1, STRADA, ATP8B2, PEX14, EPN1, SQOR

Column: Data_Sheet_2.XLS-Table_S2-3-Unnamed_9
Caption: known and 8,381 novel protein-coding transcripts were identified from yak samples (Table 1 and **Supplementary Table 2-1**)  Overview of known and novel protein-coding transcripts in cattle and the yak (Supplementary Table 2-1); the differentially expressed mRNAs in LAC-vs-LWQY (Supplementary Table 2-2) and LAC-vs-HAC (Supplementary Table 2-3) comparison groups, respectively; and gene ontology enrichment (Supplementary Table 2-4) and KEGG pathway (Supplementary Table 2-5) analysis of the co-differentially expressed transcripts  Click here for additional data file
Genes (198): STK38L, PAN2, LYST, DLG5, CHD8, MRPL2, NCOA2, RBM39, NAA50, ATXN2, USF3, PDK4, SLC52A2, KALRN, RIOK1, IGDCC4, PHF20, PTPRF, EPN1, LRSAM1, GAB2, RUFY1, PRPF3, NFIC, CABIN1, MAP3K7, HELZ, GIMAP4, KANSL3, NFATC1, WDFY4, LRBA, PIK3R5, OTUD4, PLEKHA6, RELN, CACNA2D1, ZNF771, PPFIBP1, MYORG, PIK3C2B, CYP1A1, DNAJB6, RPN2, TMEM50B, ZMYM3, PHKA1, GLI3, IGSF10, ZNF248, TPM1, TPM2, COX7C, SDK1, PTPRC, ZFYVE9, DYSF, ECPAS, ENPP2, HNRNPU, OTUD3, SEC16A, PTP4A3, PAPOLA, ATP7A, VAV1, IL11RA, F2R, SQOR, TBC1D8, KLF12, PCNX3, PEX5, MAZ, KIAA0319L, BAHCC1, SLC68A1, KIAA0232, NAB2, TCP11L1, NFIA, ARID1A, MED12, WDR13, PNKD, MSN, THEMIS2, ITPRIP, MARK3, POMK, IRAK1, TANGO2, MTHFR, GUK1, B3GNT3, SYNJ2, CORO7, FBLN5, PRKAG3, MDM2, IGLL5, CTC1, CUL9, CRBN, NFATC2, ATP2B4, ADCY6, STARD8, CTTNBP2NL, TP53INP1, RBBP5, SEMA5A, MRTFB, PAICS, ZHX3, CDC42EP4, AFF4, PIP5K1B, CPTP, PLCE1, PEX14, NCK2, PLEKHG2, ELF4, NIF3L1, RIF1, SLC7A3, KIFC3, NACA, PLEKHH1, MAN1B1, BAD, PHC1, AKAP9, THRB, ATP8B2, MYO9A, EEF1A2, MYO1F, ZNF683, ZDHHC17, GUCY1A1, IRAG1, DNMBP, JUP, CCM2L, MEN1, ATXN7L3, CNOT6L, CCT8, CHSY1, FAH, AMD1, INO80D, MAPKAPK3, IP6K2, STRADA, ZFC3H1, ADAMTSL3, ZBED1, EGFL7, TRIM2, ACSL4, SERF2, ZMIZ1, PCDH1, KIT, ERC1, CDON, FBRSL1, SEMA4D, AOPEP, TBCEL, NCKAP1, RFX1, NDUFS8, MLH1, DIAPH1, DEPDC5, SYT7, PTPN14, PRPF6, AKAP11, BCR, SETD5, MBNL1, MYCBP2, ZNF777, CAMSAP1, CTNNB1, GEMIN5, SAP130, USP20, CD3E, CDC25B, TRIO, TET2, RPS6KA1

Column: Data_Sheet_1.XLSX-Table_S1-1-Table_S1-1_Primer_sequences_for_RT-qPCR
Caption: biological replicates and repeated three times(n = 9), and the primers are listed in **Supplementary Table 1-1**  The primer information for RT-qPCR (Supplementary Table 1-1), and overview of strand-specific (Supplementary Table 1-2) and small RNA sequencing (Supplementary Table 1-3) data  Click here for additional data file
Genes (7): SLC7A3, F2R, VAV1, NFATC1, ATP7A, MAPKAPK3, GAPDH
